Source: Rummagene, which extracts columns of genes from supplementary tables. Genes are given as human symbols even where the study used another organism, and not in the table's order.

Genes (29): ADRM1, CDKN2A, CUEDC1, DNAJB2, DNAJB6, FAF1, HSPB1, MAP3K7, NPLOC4, NSFL1C, PSMA1, PSMA3, PSMA5, PSMA6, PSMB3, PSMB4, PSMB5, PSMB7, RNF115, RNF213, TAB1, TOM1, TRAFD1, TRAP1, UBXN1, UBXN6, UEVLD, UFD1, VCP
Column: 41467_2021_26061_MOESM4_ESM.xlsx-ISG15_VT_overview-Unnamed_2
Caption: Dataset 1

Genes (563): ABCE1, ACLY, ACO1, ACTR3, ADAM10, ADAM9, ADGRL2, ADRM1, AHCY, AIDA, ALCAM, ALDOA, ALPL, ANXA11, ANXA5, ANXA6, ANXA7, AP2A2, AP2B1, AP2M1, AP2S1, APOB, APOC3, APOE, APOM, ARF4, ARF5, ARF6, ARHGDIA, ARHGEF39, ARL15, ARRDC1, ASNS, ATIC, ATP1A1, ATP1B1, ATP1B3, ATP6AP2, ATP6V1A, AURKB, BAG2, BAG5, BROX, BSG, C19orf25, CA2, CAB39, CACNA2D1, CACNA2D2, CACYBP, CAD, CAND1, CAPN7, CAPZA1, CC2D1A, CCT2, CCT3, CCT4, CCT5, CCT6A, CCT7, CCT8, CD109, CD151, CD276, CD2AP, CD320, CD46, CD47, CD58, CD63, CD81, CD82, CD9, CD99, CD99L2, CDC42, CDK1, CDKN2A, CEP55, CFL1, CHMP1A, CHMP2A, CHMP2B, CHMP3, CHMP4A, CHMP4B, CHMP5, CHMP6, CKB, CLDND1, CLIC1, CLTA, CLTC, CMTM6, CNP, CNTN1, CPNE2, CPNE3, CPNE8, CSE1L, CSTB, CTNNA1, CTNND1, CUEDC1, CXADR, CYCS, DAG1, DCTN2, DDX1, DDX6, DHFR, DHX30, DHX9, DIP2B, DNAJA1, DNAJA2, DNAJB1, DNAJB2, DNAJB4, DNAJB5, DNAJB6, DNAJC5, DNAJC7, DSG2, DSP, DYNC1H1, EDIL3, EEF1G, EEF2, EFNB1, EGFR, EHD1, EHD4, EIF3A, EIF3L, EIF4G2, EIF5A, ENO1, ENPP1, EPB41L2, EPHA2, EPHA4, EPRS1, EXOSC2, EZR, F11R, F13A1, FAF1, FAM234A, FARSA, FASN, FERMT2, FERMT3, FKBP4, FLNA, FRAS1, FTH1, FYN, GAL, GANAB, GAPDH, GART, GDI2, GJA1, GJC1, GLE1, GLIPR2, GLO1, GNA11, GNA13, GNAI1, GNAI2, GNAI3, GNAQ, GNAS, GNB1, GNG12, GNG5, GOLGA7, GOLM1, GPC3, GPM6A, GPRC5B, GPX3, GRB2, GSTP1, H4C1, HERC3, HERC4, HGS, HNRNPK, HNRNPU, HPRT1, HS6ST2, HSP90AA1, HSP90AB1, HSP90B1, HSPA5, HSPA8, HSPB1, HSPH1, HYCC1, IARS1, IGF2BP1, IGF2BP2, IGF2BP3, IGSF3, IGSF8, ILK, IMPDH2, INHBE, INSR, IPO5, IRS4, ISG15, IST1, ITCH, ITGA2, ITGA4, ITGA5, ITGA6, ITGB1, JAM3, JUP, KHNYN, KIAA0319L, KIF23, KIRREL1, KPNB1, LAMB1, LAMC1, LDHA, LDHB, LDLR, LGALS3BP, LMNA, LMNB1, LRP6, LRRC57, LSR, LYN, M6PR, MAP3K7, MARCKS, MARCKSL1, MCAM, MEAK7, MFGE8, MINDY3, MITD1, MLF1, MLF2, MMP15, MOV10, MOXD1, MPZL1, MSN, MTHFD1, MVB12A, MVB12B, MYH10, MYH9, MYL6, MYO1C, NAP1L1, NAPA, NCR3LG1, NCS1, NCSTN, NDNF, NECTIN2, NEDD4L, NME1, NONO, NOTCH2, NOTCH3, NPLOC4, NRP1, NRP2, NSFL1C, OCLN, OLA1, PABPC4, PACSIN2, PACSIN3, PARP1, PCBP1, PCBP2, PCDH7, PCDH9, PDCD6, PDCD6IP, PEBP1, PEF1, PFN1, PGAM1, PGD, PGK1, PGRMC1, PHB2, PHGDH, PIN4, PIP5K1A, PKM, PLAA, PLS3, PLSCR1, PLTP, PLXNA1, PPIA, PPIB, PPID, PPIH, PPIL1, PPP2R1A, PRDX1, PRDX2, PRDX6, PRKDC, PRMT5, PRNP, PROCR, PRPF19, PSMA1, PSMA2, PSMA3, PSMA4, PSMA5, PSMA6, PSMA7, PSMB1, PSMB2, PSMB3, PSMB4, PSMB5, PSMB6, PSMB7, PSMC1, PSMC2, PSMC3, PSMC4, PSMC5, PSMC6, PSMD1, PSMD11, PSMD12, PSMD13, PSMD14, PSMD2, PSMD3, PSMD4, PSMD6, PSMD7, PSMD8, PTGFRN, PTK7, PTP4A1, PTPRF, PTPRS, PURA, PVR, PYGL, RAB10, RAB13, RAB14, RAB1A, RAB21, RAB23, RAB34, RAB35, RAB5B, RAB5C, RAB7A, RAB8A, RAB9A, RACGAP1, RACK1, RAD23A, RAD23B, RALA, RAN, RANBP1, RAP1B, RAP2A, RAP2B, RAP2C, RDX, RHEB, RHOA, RHOG, RNF115, RNF213, RP2, RPL11, RPL13, RPL18, RPL18A, RPL28, RPL35A, RPL6, RPLP2, RPS10, RPS11, RPS13, RPS15A, RPS16, RPS18, RPS2, RPS23, RPS3, RPS4X, RPS7, RPS9, RPSA, RRAS2, RSU1, RTCB, RTRAF, RUVBL1, RUVBL2, SCAMP2, SCAMP3, SCAMP4, SCARB1, SCRIB, SDC2, SDCBP, SDK2, SEMA4G, SERBP1, SERINC1, SERINC3, SERINC5, SF3B6, SH3GL1, SLC16A1, SLC19A1, SLC19A2, SLC1A3, SLC1A5, SLC29A1, SLC2A1, SLC38A1, SLC38A2, SLC38A3, SLC39A10, SLC39A6, SLC3A2, SLC43A1, SLC44A1, SLC44A2, SLC5A3, SLC6A15, SLC7A1, SLC7A3, SLC7A5, SLITRK3, SLITRK5, SMPDL3B, SNAP23, SNRPD3, SPAST, SPTAN1, SPTBN1, SRC, SRI, SRP14, SRP9, STAM, STAMBP, STAU1, STIP1, STOM, STUB1, STX12, STX4, STX7, STXBP3, SURF4, SUSD5, SYNCRIP, TAB1, TAB2, TAGLN2, TAOK1, TCP1, TENM3, TFRC, TLN1, TMED10, TMED2, TMEM178B, TOLLIP, TOM1, TOM1L1, TOM1L2, TPBG, TPI1, TPP2, TPT1, TRAFD1, TRAP1, TRIM25, TRIM32, TSG101, TSLIG3A, TSPAN14, TSPAN3, TSPAN4, TSPAN6, TSPAN7, TSPAN9, TTYH3, TUBA4A, TUBB, TXN, TXNL1, UBA1, UBE2L3, UBE2M, UBXN1, UBXN6, UCHL5, UEVLD, UFD1, ULBP3, ULK3, UPF1, USP5, VAMP3, VAT1, VCP, VIM, VPS25, VPS28, VPS35, VPS37B, VPS37C, VPS37D, VPS4A, VPS4B, VTA1, WBP2, WDR1, WDR6, WDR77, XPO1, XRCC5, XRCC6, YBX1, YBX3, YES1, YKT6, YOD1, YWHAB, YWHAE, YWHAG, YWHAQ, YWHAZ, ZC3HAV1, ZCCHC3, ZFAND2B
Column: 41467_2021_26061_MOESM4_ESM.xlsx-ISG15_VT_-IFNa-Unnamed_2; 41467_2021_26061_MOESM4_ESM.xlsx-ISG15_VT_IFNa-Unnamed_2; 41467_2021_26061_MOESM4_ESM.xlsx-ISG15AA_VT_-IFNa-Unnamed_2; 41467_2021_26061_MOESM4_ESM.xlsx-ISG15AA_VT_IFNa-Unnamed_2; 41467_2021_26061_MOESM4_ESM.xlsx-precISG15_VT_-IFNa-Unnamed_2; and 1 more
Caption: Dataset 1

Paper: PMC8486878
